Gene lists read by software from the paper's tables and supplementary files (Rummagene). Names were converted to human gene symbols, whatever the organism studied; row order is not kept.

Genes (92): ABCC1 ABCG2 ADIPOQ ADRB2 AKT1 ALOX5 APP AR BAX BCL2 BCL2L1 CASP3 CASP7 CASP8 CAV1 CCL2 CCNA2 CCND1 CD40LG CDKN1A CHEK2 CHRM1 CHUK CRP CXCL10 CXCL11 CXCL2 CXCL8 DRD2 DUOX2 EGF EGFR ERBB2 ERBB3 FOS GJA1 GSTM1 HIF1A HMGCR HSPB1 ICAM1 IFNG IGF2 IGFBP3 IKBKB IL10 IL1A IL1B IL2 IL4 IL6 IRF1 JUN KDR LDLR LYZ MAPK1 MAPK14 MAPK3 MAPK8 MCL1 MDM2 MMP2 MMP9 MPO MYC NFE2L2 NFKBIA NOS2 NOS3 NPM1 NR3C1 PARP1 PGR PPARA PPARG PRKCA PTGS2 RELA SELE SERPINE1 SLC2A4 SOAT1 SOD1 SPP1 STAT1 STAT3 THBD TOP1 TP63 VCAM1 VEGFA
Column: CCHTS-27-969.nxml-Table_1-Symbol

Paper: PMC11165710
